Gene lists read by software from the paper's tables and supplementary files (Rummagene). Names were converted to human gene symbols, whatever the organism studied; row order is not kept.

Genes (32): ACKR1 AIP AQP9 ARRDC3 ATP6V1G3 BTRC CAVIN1 CCDC59 CCND2 CDH13 CPEB2 CTU1 DBH EOMES GAS1 HSPH1 HTR2A KCNS3 KHDRBS3 LRRC3B MMEL1 MYH15 NHLRC1 POU6F2 PTGER4 PYGB RBFOX3 SLC25A24 SLC7A11 SQOR UBAP1L VTI1A
Column: animals-14-02181.nxml-Table_5-SNPs

Genes (31): ADGRL2 ADIPOR2 ALDH1A2 ARRDC3 BTRC CADPS CEBPB DNMT3A FBXL7 FRK IL5RA INHBA INPP4A KLHDC8A LCORL MALRD1 MRPL13 MTPN NES PAG1 PCDH7 POFUT2 POLE PYGB SUB1 SYCP2L TMEM229A TMEM63A VAMP4 XKR4 ZNF521
Column: animals-14-02181.nxml-Table_6-SNPs

Genes (33): ADAP1 AGPAT5 AMBN ATG4C BACE2 CACNA1D CDH12 CNTN3 DTHD1 FSTL4 GPAM GRIK1 HIVEP2 KLHL13 LIG1 LMTK3 MAP4K5 MGST1 MSH3 MSL3 OSBP2 PCDH9 PDIK1L PRKCH RFT1 SERGEF SH3BP4 SLC24A5 SSBP2 SVEP1 SYNGR4 TARP USP6NL
Column: animals-14-02181.nxml-Table_7-SNPs

Genes (29): ADGRB3 ARRDC3 CDH11 DCDC1 E2F8 FOXP1 GABARAPL1 GC GCLC GRID2 HTR1A MACROD2 MTUS1 MYO16 NAP1L1 NOX3 PDIA6 PEX26 PITPNA PRKN RASSF6 SBF2 SEMA3E SH3RF3 SLC39A11 STXBP6 TAMM41 TMEM117 UBE2K
Column: animals-14-02181.nxml-Table_8-SNPs

Paper: PMC11311069
